Paper: PMC10245950
Source: Rummagene, which extracts columns of genes from supplementary tables. Genes are given as human symbols even where the study used another organism, and not in the table's order.

Column: media-1.pdf-0-Unnamed_1
Caption: infarction, was not associated with cardiotoxicity since Tnnt2 differential expression was not statistically significant (**Figure S1**)
Genes (15): ABCG1, ACADS, ACADVL, ACSL1, ACSL5, CPT2, FABP3, FABP4, FABP5, GPIHBP1, HADH, HADHA, HADHB, SLC25A20, SLC27A1

Column: media-1.pdf-1-Unnamed_0
Caption: infarction, was not associated with cardiotoxicity since Tnnt2 differential expression was not statistically significant (**Figure S1**)
Genes (28): ACAA2, AUH, BCAT1, BCAT2, BCKDHA, CTH, DBT, DECR1, ECH1, ECI1, ENO1, FBP2, GPT2, HK1, IVD, LDHA, MCCC1, MCEE, MMUT, PCCA, PFKM, PFKP, PGAM1, PIGQ, SFXN3, SLC25A13, SLC2A1, SLC36A2

Column: media-1.pdf-2-Unnamed_1
Caption: infarction, was not associated with cardiotoxicity since Tnnt2 differential expression was not statistically significant (**Figure S1**)
Genes (24): AGPAT1, AGPAT2, CD38, COX7A1, DGAT2, ENPP3, ENPP6, GPAT3, LDHA, MT-CO2, MT-ND4, MT-ND4L, MT-ND6, NADK, NAMPT, NDUFAF8, NDUFS2, NMRK2, NNT, NT5E, PNP, SDHAF4, SLC25A27, UCP2
